Gene lists read by software from the paper's tables and supplementary files (Rummagene). Names were converted to human gene symbols, whatever the organism studied; row order is not kept.

Genes (50): PTGDS, CXCL9, HLA-B, HLA-DQA1, STAT1, CHI3L1, PLA2G2A, BCL11A, EDN1, CCL8, PSAT1, SOCS1, S100A7, MFNG, CCL2, IL2RB, KRT6B, LAG3, MIA, RUNX3, CD8A, CXCL13, CXCL10, JAK3, EGFR, HLA-A, IKZF3, B3GNT3, PYCARD, CCL5, LTB, NKG7, IL7R, HLA-DRA, BMP7, TAP1, CMKLR1, IDO1, PLAAT4, HLA-DPB1, CD27, MARCO, ENPP2, RASGRP1, KLRK1, PSMB9, TGFB2, GABRP, GNLY, CD274
Column: WO-28-54090.nxml-Table_5-Gene

Paper: PMC11117162
